Paper: PMC3988466
Gene lists read by software from the paper's tables and supplementary files (Rummagene). Names were converted to human gene symbols, whatever the organism studied; row order is not kept.

Column: v1.xml-Table_2-Gene_Symbol
Genes (23): FGF13 PHF6 SLITRK4 ARHGEF6 SPANXN4 LDOC1 MCF2 ELF4 ZNF449 PLAC1 ADGRG4 GPC4 ARHGAP36 F9 UBE2NL GPC3 HS6ST2 OR13H1 SPANXN2 IGSF1 FHL1 ENOX2 STK26
